Paper: PMC3492136
Gene lists read by software from the paper's tables and supplementary files (Rummagene). Names were converted to human gene symbols, whatever the organism studied; row order is not kept.

Column: pone.0048958.s008.doc-0-Gene_Name
Caption: of miR-550a vector as well as 3′UTRs are separately listed in Table S2 and **S3**  The information of miR-550a and its 3′UTR vectors. (DOC)  Click here for additional data file
Genes (7): KLF12, PDAP1, CPEB4, TRAK2, NXPE3, CYLD, GPR85

Column: pone.0048958.s006.doc-0-Gene_Name; pone.0048958.s010.doc-0-Gene
Caption: and probes using TaqMan microRNA Assays (Applied Biosystems). The primers used are listed in **Table S1**  The primer sequences for real-time PCR. (DOC)  Click here for additional data file
Genes (22): PNPO, NHLH2, RBM24, KLF12, RSBN1, MRPL19, UGGT1, CPEB4, GPR85, ARHGEF7, CYLD, ARL2BP, NXPE3, LNPK, PDAP1, GALE, DAZAP2, ARSB, HTR2A, TRAK2, RPS6KB1, CDIPT
